Paper: PMC9478899
Gene lists read by software from the paper's tables and supplementary files (Rummagene). Names were converted to human gene symbols, whatever the organism studied; row order is not kept.

Column: DataSheet_1.docx-0-Target
Caption: pS-Pax2 (#12260), pMD2.G (#12259), pL-CRISPR.EFS.GFP (#57818), pLKO5.sgRNA.EFS.tRFP (#57823). For targeted knockout, gRNA sequences ( **Supplemental Table 1**)  Click here for additional data file
Genes (7): BCL2L11, IKZF1, NR3C1, SGK1, TBP, TSC22D3, ZFP36L2

Column: DataSheet_1.docx-4-Genotype_comparisons_control_vs_IKZF1-_-_Statistical_testing_student_s_t-test
Caption: pS-Pax2 (#12260), pMD2.G (#12259), pL-CRISPR.EFS.GFP (#57818), pLKO5.sgRNA.EFS.tRFP (#57823). For targeted knockout, gRNA sequences ( **Supplemental Table 1**)  Click here for additional data file
Genes (5): BCL2L11, NR3C1, SGK1, TSC22D3, ZFP36L2
